Paper: PMC9541929
Source: Rummagene, which extracts columns of genes from supplementary tables. Genes are given as human symbols even where the study used another organism, and not in the table's order.

Column: PATH-257-674-s002.xlsx-Table_S1-Unnamed_0; PATH-257-674-s005.xlsx-Table_S4-Unnamed_0; PATH-257-674-s003.xlsx-Table_S5-Unnamed_0
Caption: Table S1. Antibodies used for immunohistochemistry  Click here for additional data file
Genes (6): ASCL1, NEUROD1, POU2F3, RB1, TP53, YAP1
